Gene lists read by software from the paper's tables and supplementary files (Rummagene). Names were converted to human gene symbols, whatever the organism studied; row order is not kept.

Genes (106): A2M, ABCB6, ABHD3, ACP6, AGAP3, ALG11, AMBRA1, ANGPTL4, ARIH2, AS3MT, ATAD5, ATP9B, B4GALT4, BLTP2, C3orf38, C5, CBX4, CD151, CDKN1B, CDKN2C, CEP250, CHEK1, CLCN5, CLK3, COG3, CRELD2, CSTA, CTH, CTNNA1, CTNNAL1, DCD, DIAPH3, DNASE1L1, DPYD, DRC11, EDEM3, EHD2, EIF2AK4, ENO2, ENOPH1, EP300, ERO1A, ERRFI1, F8A1, F8A2, F8A3, FOS, FTL, FUT8, GATA2, GMEB1, HS1BP3, IFRD1, INO80C, IQSEC1, JUN, KAT6A, KIAA1191, KRT10, LIN37, LYSMD3, MAP2K3, MIGA1, MTFR2, MUL1, NCS1, NDRG3, NFATC2IP, NOL3, PAGR1, PANK2, PATZ1, PDP2, PDXP, PITHD1, PLIN2, RGN, RIOK3, RLF, RNF149, RPUSD2, RYBP, S100A2, SBNO1, SETD7, SFMBT1, SLC39A11, SMG1, STARD7, SYNJ1, TADA2B, TBC1D17, TGFBR1, TMEM126B, TMEM131, TNFRSF10D, TOR2A, TRAFD1, TXNIP, UBE2J2, UBE2R2, UNC93B1, ZBTB24, ZDHHC6, ZNF768, ZSWIM9
Column: oncotarget-10-5970-s003.xlsx-FunRich_HX_Serum_exclusive-Unnamed_3

Genes (163): ABCB6, ABHD14B, ACD, ADAM17, AGRN, ALDH1L2, AMBRA1, AMOTL2, ANGPTL4, ANO10, ARFGEF3, ARSB, ASAP1, ATP7A, ATP8B1, AURKA, B3GALNT2, B4GALT1, BCL10, BECN1, C1GALT1C1, CALCOCO2, CCDC82, CCN1, CD151, CD320, CENPE, CES2, CHPF2, CHST7, CLK3, COL3A1, CORO2A, CRIM1, DGUOK, DNAH8, EGLN1, EIF4EBP1, ELP4, ENO2, ERO1A, FAM162A, FBXL4, FBXO30, FGA, FLCN, FN3K, FN3KRP, FOS, FOSL2, FUT8, GAN, GDAP2, GNL3L, GPT2, GTF3C6, HDAC6, HGSNAT, HIF1A, HJURP, HOXB8, HSPG2, IFIT3, ING2, ITPRIP, JAG2, JMJD1C, JUN, JUND, KDM2B, KIF20B, KLHL11, KMT2E, KRT10, LIMCH1, LNPK, LOXL2, MALT1, MCL1, MED22, MED27, MGAT4B, MIB1, MICAL2, MR1, MTFR2, MUC1, MZT2B, NAXD, NCS1, NDUFAB1, NFE2L1, NIN, NOL3, NOTCH2, NR2C2, NXT1, OGFOD1, ORMDL1, P4HA2, PCDHGB1, PCNT, PDK1, PDXDC1, PFKFB3, PGK1, PLEKHA2, PLIN2, POP5, PPP1R16A, PPTC7, PXMP2, RABGEF1, RGS4, RHOF, RIOK1, RMI1, RPS29, RRN3, RUNX1, SAP30, SDSL, SENP5, SERINC1, SERPINB8, SGO2, SIRT4, SLC16A3, SLC25A39, SLC2A1, SLC38A2, SLC38A7, SLF2, SNX11, SNX25, SP4, SPAST, STEEP1, SUOX, TADA1, TAF3, TCEAL4, THBS3, TMEM106C, TMEM120B, TMEM41A, TNFRSF10D, TRADD, TRAPPC6B, TRIB3, TSPAN14, TTC17, TTC38, TTC7B, USP33, WDCP, WDR4, YEATS4, YIPF5, ZBTB2, ZKSCAN8, ZNF395, ZYG11B
Column: oncotarget-10-5970-s003.xlsx-FunRich_Hx_Serum_Free_exclusi-Unnamed_3

Paper: PMC6800261
